Paper: PMC12866767
Gene lists read by software from the paper's tables and supplementary files (Rummagene). Names were converted to human gene symbols, whatever the organism studied; row order is not kept.

Column: ADVS-13-e05663-s004.docx-0-Antibody
Genes (21): CALB2, CDH1, DLX5, FOXG1, GATA3, HTATIP2, JAG1, KCNQ4, MAP2, NANOG, NGFR, PAX2, PAX8, POU5F1, SCN3A, SEMA6D, SIX4, SOX1, SOX2, SOX9, SYP

Column: ADVS-13-e05663-s004.docx-1-Gene
Genes (17): DLX3, EYA1, GATA2, GATA3, GRIA1, GRIA2, GRIA3, GRIA4, GRIN3B, KCNA5, KCNJ8, KCNQ2, NEUROD1, POU4F1, PROX1, SCN3A, SCN9A
